Gene lists read by software from the paper's tables and supplementary files (Rummagene). Names were converted to human gene symbols, whatever the organism studied; row order is not kept.

Genes (269): CRK NDEL1 MIF DKK1 CXCL13 CRYGD MAPK14 CDKN2A IFNA13 MMP1 VCAM1 FOXO3 SLCO6A1 FOS STAT3 IL18 CSF2 IL4 CCL5 VTCN1 AIMP2 HLA-DRB4 TNFSF14 LPA GZMB PDCD1 APOE TNFSF13B CCR5 GSTT1 ADAM17 AR STAT4 PIK3CB CSF1 HLA-C ESR1 ANGPT1 IL6 CAT SIRT1 NFKB1 RETN TLR4 MTX1 TYK2 MICA SLC22A4 CXCL16 GNE CARD8 ALOX5 GPI LOC102723407 CFH ABCB1 TYMS KDR RARA VDR PADI2 PRDM1 HLA-DQA1 PADI4 VIP AHSA1 HMGB1 FCGR3A CCL2 TRB FCGR2A SPP1 CTLA4 HLA-DMA NR4A2 FLT1 SLC19A1 CXCL8 IL32 TLR3 MEFV STAT1 MACIR MPO HLA-DRB1 NAT2 VEGFA SAA1 NOTCH4 TNFRSF1A CCN1 HIF1A LRPPRC IL6ST TAGAP CD40 B3GAT1 IL23A TLR2 TNFSF15 ACAN POLDIP2 PARP1 ICAM1 CXCR3 IL2 C5 CDKN1A FAS IL16 TRAF1 IL1B IL7 TREM1 BTNL2 CD44 PRAM1 IL21 IL4R C3 CCL21 THBS1 RUNX1 TAP2 BCL2 PTGES TNFSF11 CD28 IL17C TNFRSF14 MAPK8 IL22 IL6R ENO1 RNF19A CREB1 SERPINA1 SOCS3 IL1A REL ISG20 AGER NFKBIL1 BSG CXCR4 ADIPOQ NCF1 GSTK1 ANKRD55 PIK3CA GSTM1 PTPN22 TNF FCGR3B PON1 FASLG CCL20 TGFB1 PRTN3 MTHFR AFF3 PLA2G1B FOXP3 FN1 HSPD1 DHFR CD34 LTA JUN PRF1 MBL2 EGFR SPRED2 HPGDS NOD2 HLA-DPB1 TRAF6 BLK HLA-DQB1 IL17D IL2RA SOD2 IL17F IL17A IRF5 PTPRC ATIC FCRL3 MMP9 CD14 RBM45 NR3C1 TNFAIP3 TSBP1 IFNA1 CCR4 IL2RB OSM CRP HLA-DMB PIK3CG FCGR2B CD83 MMEL1 IFNG NR1I2 TP53 ACP5 IGF1 KRT20 ZAP70 TNFRSF1B PLG IL33 ICOS CASP3 CDK6 PHF19 FOSB IL13 ACP1 MMP3 CLOCK EPHB2 MMP2 ZFP36 FSTL1 MAPK1 VIL1 CCN2 MMP14 CXCL10 IL1RN CDH11 MT-CO2 IL15 SELE HLA-A MMP13 IGF2 MS4A1 PTPN2 CD40LG KIF5A CCR6 SLC11A1 TNFRSF11A IL23R CD68 CHI3L1 IL10 AHR CXCL12 VIM AGBL2 TAC1 TNFRSF11B PML CIITA FGF2 TIMP1 IRAK1 NLRP3 F2RL1 PRKCQ PIK3CD GRAP2 CRH PTGS2
Column: Table_2.xlsx-Table_S3-Unnamed_1
Caption: Click here for additional data file

Paper: PMC7365894
